Source: Rummagene, which extracts columns of genes from supplementary tables. Genes are given as human symbols even where the study used another organism, and not in the table's order.

Genes (137): AKT2, APC, ARFRP1, ARID1A, ATM, ATR, ATRX, AURKA, AXIN1, AXL, B2M, BCL2, BCORL1, BIRC3, BRAF, BRCA2, CARD11, CBL, CCND2, CCND3, CD36, CD58, CD79B, CDK4, CDK8, CDKN1B, CDKN2A, CDKN2B, CPS1, CREBBP, CSF1R, CTNNB1, CUX1, CXCR4, DDX3X, DNMT3A, EGFR, EMSY, EP300, ERBB4, ETS1, ETV6, EWSR1, FANCA, FAS, FBXO11, FGF23, FGF6, FGFR3, FLT3, FLT4, FRS2, GNAS, H1-3, H1-4, HDAC1, HGF, IGH, INPP4B, JAK1, JAK2, KAT6A, KDM5A, KDR, KIT, KMT2C, KMT2D, KRAS, LRP1B, MAF, MAP2K1, MAP3K1, MAP3K14, MDM2, MDM4, MED12, MEN1, MET, MLH1, MRE11, MSH2, MSH3, MSH6, MUTYH, MYD88, NCOR1, NCOR2, NF1, NFKBIA, NOTCH1, NOTCH2, NOTCH3, NRAS, NSD2, NTRK1, NUP98, PALB2, PARP1, PASK, PAX5, PBRM1, PDGFRA, PDGFRB, PIM1, PKHD1, POT1, PTEN, PTPN11, PTPN6, RAD21, RAF1, RB1, RET, RICTOR, SETBP1, SETD2, SF3B1, SMARCA4, SOCS1, SOCS3, SRC, SRSF2, STAT3, SUFU, TBX3, TET2, TNFAIP3, TNFRSF14, TOP1, TP53, TRAF3, TSC1, TYK2, VHL, ZMYM3, ZNF217, ZRSR2
Column: ONCO-26-e1263-s001.xlsx-Variants-Gene
Caption: The combined cohorts of 102 patients included **4**  Supplemental Table 4 Known or likely pathogenic comprehensive genomic profiling results of all histiocytic and dendritic cell sarcomas  Click here for additional data file

Genes (24): ADGRG6, ASXL2, ATPAF2, BCL2, BCL6, BIRC3, CDKN2A, CDKN2B, CLIP2, EGFR, EP300, ETV6, GCOM1, IGH, MBP, NF1, NRF1, OSM, PAX5, PDIA3, SUFU, TRAF3, USP2, ZNF423
Column: ONCO-26-e1263-s001.xlsx-Variants-Rearrangement_partner_gene_if_applicable

Paper: PMC8265357
